Paper: PMC12681837
Gene lists read by software from the paper's tables and supplementary files (Rummagene). Names were converted to human gene symbols, whatever the organism studied; row order is not kept.

Column: mmc2.docx-12-Variable; mmc2.docx-13-Variable; mmc2.docx-14-External_data
Genes (15): CD274, PDCD1, CD4, MS4A1, CD3G, TIMP3, CD86, NCAM1, CD68, CTLA4, CD163, GZMB, LAG3, FOXP3, CD8A
